Source: Rummagene, which extracts columns of genes from supplementary tables. Genes are given as human symbols even where the study used another organism, and not in the table's order.

Genes (9): ADA2 CD53 GAPDH ITGAX MYO1F NCKAP1L PTPRC RENBP TIPE2
Column: v1.xml-Table_1-Gene; HUMU-2026-8948469-s003.docx-0-Unnamed_0

Genes (34): ADA2 ARHGAP30 BIN2 CD37 CD52 CD53 CD74 CLEC10A CSF2RB DOCK2 EVI2B HLA-DMA HLA-DMB HLA-DOA HLA-DPA1 HLA-DPB1 HLA-DQA1 HLA-DQB1 HLA-DRA HLA-DRB1 HLA-DRB5 IGSF6 IL10RA IRF8 ITGAX LPXN MPEG1 MYO1F NCKAP1L PLEK PTPRC RENBP SASH3 TIPE2
Column: HUMU-2026-8948469-s005.docx-0-Unnamed_0

Paper: PMC13504365
